Paper: PMC7030929
Gene lists read by software from the paper's tables and supplementary files (Rummagene). Names were converted to human gene symbols, whatever the organism studied; row order is not kept.

Column: aax0301_Tables_S1_to_10.xlsx-S1-Unnamed_4
Caption: Table S1
Genes (14): B4GALT1, BACH2, ELL2, FUT8, IGH, IKZF1, KMT5B, LAMB1, PEX5, PRRT1, RECK, RUNX3, SLC38A10, ST6GAL1

Column: aax0301_Tables_S1_to_10.xlsx-S2-Unnamed_1
Caption: Table S1
Genes (19): ABCF2, B4GALT1, DAGLB, ELL2, FUT6, FUT8, HIVEP2, IKZF1, MGAT3, MGME1, ODF1, RFXANK, RUNX1, RUNX3, SPINK4, ST6GAL1, TBX21, TMEM121, TXLNB

Column: aax0301_Tables_S1_to_10.xlsx-S3-Unnamed_2
Caption: Table S1
Genes (18): ABCF2, B4GALT1, DAGLB, ELL2, FUT6, FUT8, HIVEP2, IKZF1, MGAT3, MGME1, ODF1, RFXANK, RUNX1, RUNX3, ST6GAL1, TBX21, TMEM121, TXLNB

Column: aax0301_Tables_S1_to_10.xlsx-S6-Unnamed_4
Caption: Table S1
Genes (17): ABCF2, B4GALT1, ELL2, FUT8, GGA2, HIVEP2, IKZF1, MGAT3, MGME1, ODF1, RFXANK, RUNX1, RUNX3, ST6GAL1, TBX21, TMEM121, TXLNB

Column: aax0301_Tables_S1_to_10.xlsx-S6-Unnamed_5
Caption: Table S1
Genes (18): ABCF2, B4GALT1, ELL2, FUT6, FUT8, HIVEP2, IKZF1, KDELR2, MGAT3, MGME1, ODF1, RFXANK, RUNX1, SPINK4, ST6GAL1, TBX21, TMEM121, TXLNB

Column: aax0301_Tables_S1_to_10.xlsx-S7-Unnamed_1
Caption: Table S1
Genes (19): FUT6, FUT8, HIVEP2, IKZF1, IKZF3, IRF1, ITGB3, KDELR2, MAPT, MGAT3, NXPE1, ORMDL3, RFXANK, RUNX1, SLC22A4, SMARCB1, ST6GAL1, TBX21, ZPBP2

Column: aax0301_Tables_S1_to_10.xlsx-S8-Unnamed_1
Caption: Table S1
Genes (13): B4GALT1, ELL2, FUT8, HIVEP2, IKZF1, MGAT3, RFXANK, RUNX1, RUNX3, ST6GAL1, TBX21, TMEM121, TXLNB

Column: aax0301_Tables_S1_to_10.xlsx-S8-Unnamed_2
Caption: Table S1
Genes (8): IKZF1, IKZF3, IRF1, RFXANK, RUNX1, RUNX3, SMARCB1, TBX21

Column: aax0301_Tables_S1_to_10.xlsx-S9-Unnamed_1
Caption: Table S1
Genes (18): ABCF2, DAGLB, ELL2, FUT6, FUT8, HIVEP2, IKZF1, MGAT3, MGME1, ODF1, RFXANK, RUNX1, RUNX3, ST6GAL1, TBX21, TCF3, TMEM121, TXLNB

Column: aax0301_Tables_S1_to_10.xlsx-S9-Unnamed_2
Caption: Table S1
Genes (10): CTCF, IKZF1, IKZF3, IRF1, IRF4, RFXANK, RUNX1, RUNX3, SMARCB1, TBX21

Column: aax0301.nxml--Candidategenes
Caption: SNPs exhibited such a strong correlation with these two loci in the permutation analysis (**Table 2**)  In silico evidence for edges from functional network of IgG N-glycosylation loci.Permutation analysis was used to assess the distribution of glycome-wide SNP effect pairwise correlations and the STRING PPI database (16) to search for biological validation of observed links. All reported correlations are statistically significant after Bonferroni correction. Corr, Spearman’s correlation coefficient of z scores of SNP1 and z scores of SNP2; quant, quantile of distribution at which the given ρ2 was observed in permutation analysis; STRING score, probability that the link exists obtained by combining evidence from different sources. SNPs that were replicated in UPLC replication are in boldRUNX1SMARCB1IKZF1IRF1SLC22A4RFXANK
Genes (21): ABCF2, B4GALT1, DAGLB, ELL2, FUT6, FUT8, HIVEP2, IKZF1, MGAT3, MGME1, ODF1, RFXANK, RUNX1, RUNX3, SPINK4, ST6GAL1, TBX21, TCF3, TMEM121, TXLNB, ZNF217

Column: aax0301.nxml--Locus_1
Genes (7): B4GALT1, FUT8, MGAT3, RFXANK, RUNX1, RUNX3, ST6GAL1

Column: aax0301.nxml--STRINGgene_1
Genes (6): HLA-DRA, IKZF1, IKZF3, RUNX1, RUNX3, ZPBP2

Column: aax0301.nxml--STRINGgene_2
Genes (6): IKZF1, IRF1, RFXANK, RUNX1, SLC22A4, SMARCB1
